Paper: PMC9886283 (part 190 of 238)
Gene lists read by software from the paper's tables and supplementary files (Rummagene). Names were converted to human gene symbols, whatever the organism studied; row order is not kept.

Column: Table1.XLSX-target_module_dn_symbol-Unnamed_147
Caption: Click here for additional data file
Genes (2480): AAR2 AARS1 AATF ABCA6 ABCG4 ABHD14A ABHD17B ABHD3 ABHD8 ABI3BP ACAD10 ACADVL ACAT1 ACAT2 ACBD3 ACHE ACLY ACP1 ACSF2 ACSL4 ACSL5 ACTB ACTR1A ACTR5 ACVR1 ACVRL1 ACYP1 ADAM10 ADAM19 ADAM28 ADAM9 ADAMTS1 ADAMTS2 ADD3 ADGRA2 ADGRL1 ADGRL3 ADH5 ADI1 ADIPOQ ADM ADM2 ADO ADORA1 ADSL AEN AFDN AGA AGBL5 AGFG1 AGFG2 AGL AGO1 AGO3 AGPAT5 AHI1 AHNAK AIMP2 AIRIM AK2 AK4 AKAP10 AKAP11 AKAP7 AKIRIN1 AKR1B10 AKR1C3 AKR7A2 AKR7A3 AKT1 ALAS1 ALDH18A1 ALDH1A3 ALDH1B1 ALDH9A1 ALG3 ALG5 ALG6 ALPK3 AMBRA1 AMD1 AMIGO2 AMOT AMPH AMT AMZ2 ANAPC1 ANAPC10 ANAPC13 ANG ANGPTL7 ANK2 ANKH ANKRA2 ANKRD1 ANKRD6 ANO10 ANO2 ANP32B ANTKMT ANXA6 ANXA7 AP1AR AP2M1 AP4E1 AP4S1 APBB2 APEX1 APH1B API5 APOBEC2 APPL1 APTX ARAF ARAP1 ARF1 ARF4 ARF5 ARFIP1 ARG2 ARHGAP11A ARHGAP19 ARHGAP32 ARHGEF1 ARHGEF10 ARHGEF2 ARHGEF26 ARHGEF9 ARID3A ARID5A ARL1 ARL15 ARL6IP1 ARL6IP4 ARMC6 ARMCX1 ARNT2 ARPC1A ARPC4 ARPP19 ARRB2 ARSA ASB13 ASB8 ASL ASMTL ASPM ASS1 ASXL1 ATAD2 ATAD3A ATF1 ATF4 ATG3 ATG5 ATG9A ATMIN ATN1 ATOX1 ATP11B ATP13A2 ATP1A1 ATP1A2 ATP1B1 ATP2B1 ATP2C2 ATP5F1A ATP5F1E ATP5MC1 ATP5MC2 ATP5ME ATP5MG ATP6V0B ATP6V0E1 ATP6V0E2 ATP7A ATP8B2 ATPAF2 ATR ATXN2 AURKA AURKAIP1 AURKB AVL9 AVPR1A AXL AZIN1 B2M B3GALT2 B3GALT4 B4GALT7 B4GAT1 BAG3 BAG4 BAG5 BAG6 BAP1 BAZ1B BBLN BCAM BCAT1 BCL11A BCL3 BCL6 BCL7A BCLAF1 BCORL1 BCR BEND5 BET1L BEX4 BFSP1 BICRA BID BLCAP BLK BLNK BLTP1 BMERB1 BMI1 BMS1 BNC1 BNIP1 BNIP3 BNIP3L BOP1 BPHL BRAP BRCA1 BRD2 BRD3 BRD8 BRD9 BRF1 BRINP1 BRIX1 BRSK2 BTBD8 BTG2 BTN3A2 BUB1 BUD23 BUD31 C14orf93 C19orf53 C1D C1GALT1C1 C1QTNF1 C1orf115 C21orf91 C2CD3 C2CD5 C7 C8orf33 CA12 CA2 CA6 CACNA1I CACNA2D1 CACNA2D3 CACNB1 CACNB2 CALCOCO1 CALCOCO2 CALD1 CALM3 CALY CAMK1D CAMK1G CAMK2N1 CAMLG CAMSAP2 CAMTA2 CANT1 CAP1 CAPNS1 CAPZA2 CARD14 CARF CARHSP1 CARM1 CASK CASP5 CASP7 CASS4 CASZ1 CAVIN1 CAVIN2 CBFB CBLN1 CBR1 CBR4 CBX3 CBY1 CCDC51 CCDC57 CCDC68 CCDC85B CCDC92 CCKBR CCL11 CCL4 CCN1 CCN2 CCNA2 CCNB1 CCNB2 CCND1 CCND3 CCNG1 CCNJ CCNJL CCNT1 CCNT2 CCPG1 CCRL2 CCSER2 CCT3 CCT4 CCT5 CCT7 CD151 CD164 CD180 CD209 CD226 CD247 CD28 CD320 CD46 CD47 CD68 CD81 CD82 CD84 CD86 CD8A CD93 CDC123 CDC20 CDC25B CDC25C CDC37L1 CDC40 CDC42EP1 CDC42EP4 CDCA3 CDCA4 CDCA8 CDH16 CDH22 CDIP1 CDK1 CDK13 CDK19 CDK2 CDK2AP2 CDK4 CDK7 CDKL2 CDKL3 CDKN2B CDON CDT1 CEACAM1 CEBPD CENPA CENPB CENPN CEP162 CEP350 CEP43 CEP72 CEP97 CERK CERS4 CETN3 CFAP20 CFAP44 CFB CFDP1 CFP CGGBP1 CHAC1 CHCHD2 CHCHD3 CHCHD7 CHD1 CHD4 CHD9 CHERP CHMP4A CHST1 CHST11 CHSY1 CIAO3 CIAPIN1 CIDEC CINP CIRBP CIZ1 CKAP4 CKAP5 CKMT2 CKS1B CLASP2 CLEC16A CLIC2 CLIC5 CLINT1 CLIP4 CLK4 CLMN CLN8 CLPB CLPX CLTB CLTC CNDP2 CNGA1 CNN2 CNNM4 CNOT3 CNOT9 CNTLN CNTN2 CNTRL COASY COCH COG2 COG4 COG7 COL18A1 COL1A2 COL7A1 COMMD3 COMMD8 COMT COPS3 COPS6 COPS8 COPZ2 COQ3 CORO1A CORT COTL1 COX15 COX5B COX6B1 COX7A1 COX7A2 COX7C COX8A CPE CPLX2 CPM CPNE1 CPNE7 CPQ CPSF6 CPSF7 CPTP CREBBP CREBL2 CRH CRHR1 CRK CRLF1 CRLF3 CRMP1 CROCC CRTAP CRY1 CRYBG3 CRYZ CRYZL1 CSE1L CSK CSNK1A1 CSNK1G1 CSRNP2 CST3 CSTF1 CSTF2 CSTF2T CTC1 CTH CTNNA1 CTNNB1 CTNNBIP1 CTR9 CTSV CUL4B CUTA CUX1 CYB5A CYB5R2 CYB5R4 CYBA CYC1 CYP19A1 CYP2D6 CYP7B1 CYREN CYRIB CYTH4 CYTIP DAG1 DAGLA DAPK2 DBF4 DBI DBT DCAF1 DCBLD2 DCHS1 DCLRE1A DCUN1D2 DCUN1D4 DDA1 DDAH1 DDB2 DDIT3 DDIT4 DDR2 DDX17 DDX18 DDX39A DDX3X DEAF1 DEDD DELE1 DENND1B DENND5A DENR DEPP1 DERA DERL2 DESI2 DFFB DGKQ DHCR7 DHRS3 DHRS7B DHX15 DHX32 DHX40 DIAPH2 DIP2A DIPK2B DKC1 DKK1 DLD DLG2 DLG4 DLGAP1 DLGAP4 DLST DNAH17 DNAI4 DNAJA1 DNAJA3 DNAJB1 DNAJB2 DNAJB4 DNAJB9 DNAJC17 DNAJC2 DNAJC8 DNAJC9 DNALI1 DNMBP DNPH1 DOCK1 DOCK4 DOK2 DOK3 DOLPP1 DPEP1 DPH2 DPH5 DPP4 DPP6 DRAM1 DRC4 DRC9 DSG2 DTL DTWD1 DUS1L DUS2 DUSP26 DYNC1H1 DYNC2I1 DYNLL1 DYNLRB1 DYNLT1 DYRK4 E4F1 EBP ECH1 ECHS1 ECI1 ECI2 ECT2 EEF1A2 EEF1AKMT3 EEF1B2 EFCC1 EFEMP1 EFNA1 EFS EGFL6 EGR4 EHBP1 EHBP1L1 EHMT1 EIF1B EIF2B1 EIF2S2 EIF3A EIF3F EIF3I EIF4A1 EIF4A3 EIF4B EIF4EBP1 EIF4H EIF6 EIPR1 ELAC2 ELAVL1 ELAVL2 ELAVL3 ELAVL4 ELF3 ELK3 ELMO1 ELOA ELOVL4 ELOVL6 ELP1 ELP5 EMC6 EMC7 EMC8 EMC9 EMD EN1 ENDOU ENG ENO1 ENTPD7 ENTREP2 EP300 EPB41L5 EPHB1 EPHB4 EPM2A EPRS1 EPS15 EPS8 EPS8L1 ERBB2 ERCC5 ERG28 ERH ERI2 ERICH1 ERMP1 ERN1 ERP44 ESM1 ESR1 ESR2 ESRRG ETFB ETV3 EVPL EWSR1 EXO1 EXOC7 EXOSC9 EYA3 EZH1 EZH2 F12 F2R FAAH FAAP100 FABP5 FABP7 FADS2 FAF1 FAM110B FAM162A FAM216A FAM32A FAM53B FANCC FANCG FAP FARSA FASTKD5 FAT1 FBN1 FBN2 FBXL14 FBXL18 FBXO21 FBXO40 FCER1G FCGR2B FCHSD2 FCMR FCRL2 FDPS FEZF2 FFAR3 FGD1 FGD2 FGD6 FGF14 FGFBP1 FGL2 FGR FHL2 FIBP FIG4 FIS1 FJX1 FKBP3 FLII FLNA FLOT2 FLT1 FMNL1 FMO1 FMOD FNBP1L FOXD2 FOXF1 FOXK2 FOXM1 FOXP3 FRAT2 FRMPD1 FRMPD4 FUBP3 FUT1 FUT3 FUT8 FUZ FZD1 FZD5 FZD6 G3BP1 G3BP2 G6PC3 GAA GABPA GABPB1 GABRA1 GABRA3 GABRE GABRG3 GAGE1 GAL3ST1 GALNT1 GALNT11 GALNT2 GALNT7 GALT GANAB GAP43 GAPDH GAR1 GAREM1 GATA4 GBP1 GBX2 GCC1 GCK GDAP1 GDAP2 GDF10 GDF15 GEMIN2 GEMIN4 GET1 GFPT1 GFRA2 GFUS GGH GGNBP2 GGPS1 GINS1 GINS2 GIPC2 GIT1 GJA1 GLDC GLI3 GLO1 GLT8D1 GLT8D2 GLYR1 GMCL1 GMDS GMFB GMIP GMPPA GMPR2 GNAI2 GNG12 GNL3 GOLGA3 GOLPH3 GOT2 GPATCH2L GPC1 GPC5 GPI GPN1 GPN3 GPR143 GPR162 GPR3 GPR63 GPR65 GPR87 GPS1 GPX2 GPX4 GPX7 GRAP GRAP2 GRB14 GREM2 GRIK4 GRK3 GRPEL1 GRSF1 GRTP1 GRWD1 GSS GSTA3 GSTO1 GSTZ1 GTF2A2 GTF2E1 GTF2E2 GTF2H5 GTF3A GTPBP2 GTPBP3 GUF1 GUSB GYG1 H1-10 H1-2 H2AC13 H2AC6 H2AZ1 H2BC11 H2BC12 H2BC5 H6PD HACD3 HADH HAND2 HARS2 HAT1 HAUS4 HBQ1 HCCS HCFC2 HCN2 HDAC3 HDAC6 HDAC7 HDC HDDC2 HDGFL3 HECA HELZ HEMK1 HEPH HEXA HGH1 HGSNAT HIF1AN HIF3A HIGD2A HK2 HLA-A HLA-C HLF HLTF HMG20B HMGA2 HMGCS1 HMGN2 HMGN4 HMGXB4 HMOX2 HNRNPA2B1 HNRNPA3 HNRNPD HNRNPDL HNRNPF HNRNPM HNRNPUL1 HOMER1 HOMER3 HOXA2 HOXA3 HOXA6 HOXC13 HOXD9 HP1BP3 HPCA HPCAL1 HPN HPRT1 HPSE HRH3 HS3ST1 HS3ST2 HSBP1 HSD17B10 HSD17B8 HSF1 HSF2 HSP90AA1 HSPA4 HSPA4L HSPA8 HSPBP1 HSPD1 HSPH1 HTATSF1 HTR1E IARS1 IARS2 IBTK ICAM2 ICMT IDE IER3 IFI16 IFIT5 IFITM2 IFRD2 IFT25 IFT27 IFT57 IFT81 IFT88 IGBP1 IGF1R IGFBP2 IGFBP5 IGFBP6 IGSF9B IL10 IL11 IL15 IL17RC IL22RA1 IL33 IL36R IL36RN IL7 IL7R ILK IMPA2 IMPDH1 IMPDH2 INA INAVA ING2 INPPL1 INTS13 IPCEF1 IPO7 IQSEC2 IQSEC3 IRAK3 IRF4 IRF6 ISOC1 ISOC2 ITCH ITGA1 ITGA2 ITGB1 ITGB1BP1 ITGB1BP2 ITGB3BP ITGB5 ITM2B ITPRID2 ITSN2 IVD JADE1 JCHAIN JMJD6 JPH2 JPT1 JUP KANSL1L KANSL2 KARS1 KAT2B KAT5 KAT6A KAT7 KATNIP KBTBD11 KCMF1 KCNAB3 KCNB1 KCNC1 KCND1 KCNE4 KCNH2 KCNH6 KCNJ4 KCNJ6 KCNK15 KCNMA1 KCNMB2 KCNN2 KCNN3 KCNQ2 KCTD13 KDELR2 KDELR3 KDM2A KDM3A KDM4D KDM6A KDM7A KHDRBS1 KHNYN KHSRP KIAA0319L KIAA0930 KIDINS220 KIF11 KIF15 KIF17 KIF20A KIF22 KIF23 KIF2A KIF2C KIF3B KIRREL1 KLC2 KLF10 KLF8 KLHL22 KLHL27 KLK1 KLKB1 KNL1 KPNA2 KRT10 KRT37 KRT5 KRT76 KRT8 KYAT3 L2HGDH LAMB1 LAMC2 LAMC3 LAMP1 LAP3 LARP4 LARS1 LARS2 LASP1 LAT2 LATS1 LAX1 LBR LCOR LDAF1 LDHB LDLR LDOC1 LEPROT LETMD1 LGALS3 LGALS4 LGMN LGR5 LHCGR LHX2 LIG1 LILRA4 LINS1 LIPA LITAF LMF1 LMF2 LMNB1 LMO3 LMOD1 LMTK2 LNPEP LONP1 LPAR2 LPAR3 LPAR6 LPCAT1 LPGAT1 LRIG1 LRP10 LRP2BP LRPAP1 LRRC1 LRRC14 LRRC36 LRRC41 LRRC59 LRRFIP1 LRRK1 LRRN3 LRRTM4 LSM1 LSM3 LSM4 LSM7 LSM8 LSR LST1 LTBP1 LTBP3 LY6E LY6G6C LY6H LYPLA1 LZTFL1 MACIR MACROD1 MAGED1 MAGEF1 MAK16 MAP2K1 MAP2K3 MAP2K7 MAP3K13 MAP3K3 MAP3K7CL MAP4K2 MAP6D1 MAPK6 MAPKAPK5 MAPRE3 MARCKSL1 MAST3 MATR3 MAVS MAZ MBIP MBTD1 MBTPS1 MC4R MCF2 MCM2 MCM4 MCM7 MCMBP MCOLN3 MCTS1 MDC1 MDH1 MDH2 MDK MDM2 MEA1 MED1 MED16 MED9 METTL1 METTL18 METTL5 METTL9 MFAP1 MFAP3 MFF MFGE8 MFHAS1 MFN2 MGAT1 MGAT2 MGAT3 MGST2 MICA MICB MID1IP1 MID2 MIF MINDY2 MIOS MIS18A MKLN1 MKNK1 MKNK2 MKRN2 MLEC MLST8 MMP24 MMP27 MMRN1 MMUT MN1 MNAT1 MOCS1 MOCS2 MOG MOSPD1 MOSPD3 MPG MPHOSPH9 MPI MPP2 MPST MRAS MRFAP1L1 MRNIP MROH7 MRPL12 MRPL13 MRPL16 MRPL19 MRPL2 MRPL23 MRPL24 MRPL35 MRPL4 MRPL46 MRPS11 MRPS14 MRPS16 MRPS2 MRPS30 MRPS34 MRPS7 MS4A1 MSL1 MSMO1 MSN MSR1 MSRB2 MT1X MT3 MTCH2 MTERF1 MTFR1 MTHFD2 MTHFD2L MTHFS MTMR4 MTNAP1 MTR MTREX MTX2 MUL1 MXD1 MXD4 MXRA7 MYC MYCBP MYCT1 MYDGF MYH14 MYL6 MYL6B MYNN MYO16 MYO19 MYO1D MYOF MYOM2 MYOZ2 N4BP1 N4BP2L2 N4BP3 NAA10 NAA16 NAA35 NAA50 NAAA NAB1 NACA NAGLU NALF2 NAP1L1 NASP NAT1 NAT10 NAT9 NAV3 NBEA NBN NCAPD2 NCAPG NCAPG2 NCAPH NCAPH2 NCBP3 NCKAP1 NCKIPSD NCOA4 NCS1 NDE1 NDRG3 NDST1 NDUFA3 NDUFA8 NDUFAF3 NDUFB1 NDUFB5 NDUFS3 NDUFS8 NEDD9 NEK1 NEK4 NEK7 NELFA NELFB NENF NEU3 NEURL1 NF1 NFATC1 NFIC NFKBIA NFS1 NHERF1 NHERF2 NHP2 NINL NISCH NIT2 NLGN3 NMB NMD3 NME3 NME4 NME7 NMT2 NNT NOAZFP NOC3L NOD1 NOL3 NOL4 NOL8 NONO NOP14 NOP2 NOP56 NOTCH2 NOTCH4 NOX4 NPC1 NPC2 NPDC1 NPIPA1 NPLOC4 NPM1 NPR1 NPY NR1D2 NR2E1 NR2F2 NR2F6 NR4A3 NR6A1 NRAS NRBF2 NRCAM NRDC NRDE2 NRG2 NRIP1 NRP2 NRXN1 NSA2 NSDHL NSFL1C NSMCE4A NT5DC2 NT5DC3 NTSR2 NUAK1 NUBP2 NUDT4 NUDT6 NUFIP1 NUP107 NUP188 NUP205 NUP210 NUP37 NUP50 NUP62 NUP88 NVL NXF3 NXPE3 NYNRIN OARD1 OAZ1 OGG1 OLA1 OPCML OPLAH OPRL1 OR10H3 OR12D3 ORC4 ORMDL2 OSBPL10 OSBPL9 OSGIN1 OTUD3 OVOL2 OXA1L OXLD1 OXSR1 OXTR P3H2 P4HA1 PACC1 PACS1 PAFAH1B1 PAFAH1B3 PAFAH2 PAICS PAK4 PAK5 PALM PAPOLA PAPSS2 PARD6A PARP6 PATZ1 PAX3 PBK PBX2 PBX3 PCBP1 PCBP2 PCBP4 PCCA PCDH12 PCDHA9 PCDHB6 PCLAF PCLO PCM1 PCNA PCNP PCNX1 PCP4 PCYT1A PDCD5 PDCD6IP PDE1B PDE3B PDE4B PDE4DIP PDE5A PDE6B PDE6D PDHB PDHX PDIA3 PDIA6 PDK3 PDLIM2 PDLIM3 PDLIM4 PDP1 PDPK1 PDPN PDSS2 PDXDC1 PDYN PDZD7 PDZD8 PDZRN4 PEF1 PEMT PENK PEPD PEX10 PEX14 PEX3 PFAS PFKFB1 PFKL PFKP PFN1 PGAM1 PGAP1 PGBD5 PGD PGF PGGHG PGK1 PGLS PGRMC1 PHB1 PHB2 PHC3 PHF1 PHKG1 PHLDB1 PHTF2 PHYH PI3 PICALM PIDD1 PIEZO2 PIGC PIK3C2B PIK3CA PIK3IP1 PIK3R3 PIK3R4 PIK3R5 PIM2 PITRM1 PITX1 PJA1 PKD1 PKIA PKMYT1 PLA2G15 PLA2G4A PLA2G5 PLA2G7 PLA2R1 PLAC8 PLAGL2 PLCB2 PLCG1 PLCH2 PLEKHA1 PLEKHF1 PLEKHG6 PLEKHM1 PLEKHM2 PLEKHO2 PLK1 PLOD2 PLPP2 PLPP3 PLPPR4 PLSCR3 PLSCR4 PLXNB3 PMF1 PMPCA PMVK PNKP PNMA1 PNMA2 PNP PNPLA2 POFUT1 POGLUT1 POLA1 POLA2 POLD2 POLD3 POLDIP2 POLE2 POLL POLQ POLR1E POLR2A POLR2E POLR2F POLR2I POLR3G POLR3K PON2 POP5 POPDC2 POT1 POU2F1 POU3F1 PPA1 PPA2 PPFIA4 PPIB PPIE PPIH PPM1A PPP1CA PPP1R12A PPP1R16B PPP1R37 PPP2R1A PPP2R2A PPP2R3C PPP2R5A PPP2R5E PPP3CA PPP3CC PRAMEF10 PRC1 PRCP PRDM10 PRDM4 PRDX1 PRDX4 PREPL PRICKLE3 PRIM1 PRKAA1 PRKAA2 PRKACA PRKAG1 PRKAR2A PRKCB PRKCSH PRKDC PRKG1 PRKN PRKX PRMT1 PRMT5 PROX1 PRPF19 PRPF39 PRPF4 PRPF40A PRPS2 PRR13 PRR5L PRSS21 PRSS23 PRSS53 PRUNE2 PSD PSEN1 PSG2 PSMA4 PSMB4 PSMB5 PSMB8 PSMC4 PSMD10 PSMD14 PSMD5 PSMD7 PSMD8 PSMD9 PSME1 PSMG2 PSRC1 PSTPIP2 PTBP2 PTBP3 PTGDR PTGER3 PTGES3 PTGS1 PTK2 PTK2B PTK7 PTMA PTN PTOV1 PTP4A1 PTP4A2 PTPN1 PTPN12 PTPN2 PTPN22 PTPRB PTPRH PTPRK PTPRT PUDP PUF60 PUM1 PURA PUS1 PUS7 PVALB PWP1 PXDN PYCR1 PYGL PYGM PYGO1 QDPR QSER1 QTRT2 R3HCC1 RAB11A RAB11FIP5 RAB13 RAB15 RAB20 RAB22A RAB28 RAB31 RAB3GAP1 RAB8B RAB9A RAC2 RAD1 RAD51AP1 RAD51B RAD54B RAD9A RAE1 RALGPS1 RALGPS2 RAMP2 RAN RANBP6 RAP1GDS1 RAP2C RAPGEFL1 RARG RARRES1 RARRES2 RASA1 RASA4 RASL11B RBBP6 RBL1 RBM14 RBM15 RBM15B RBM23 RBM26 RBM34 RBM41 RBM42 RBM47 RBM4B RBMS3 RBMX RBPMS RCAN1 RCAN3 RCBTB2 RCHY1 RCN1 RCOR1 RDH11 RDX REST RETREG2 RFC2 RFC3 RFX3 RFX5 RFXAP RGCC RGL1 RGS10 RGS13 RGS14 RGS16 RGS3 RGS4 RHBDL1 RHCE RHOBTB3 RIC3 RIF1 RIMS1 RING1 RIPK1 RIPK2 RIPOR1 RIT1 RNASEH2A RNF10 RNF115 RNF122 RNF126 RNF138 RNF139 RNF141 RNF19A RNF19B RNF2 RNF31 RNF40 RNF43 RNF44 RNMT RNPS1 RO60 ROBO4 ROCK1 ROR2 RPA1 RPA2 RPA3 RPA4 RPE RPF1 RPH3AL RPIA RPL13 RPL17 RPL18 RPL22 RPL24 RPL26 RPL27 RPL27A RPL29 RPL30 RPL32 RPL34 RPL35A RPL36 RPL36AL RPL37 RPL37A RPL41 RPLP0 RPLP1 RPN1 RPRD2 RPRM RPS13 RPS14 RPS16 RPS19 RPS2 RPS23 RPS24 RPS27 RPS27A RPS29 RPS4X RPS7 RPS9 RPSA RRAGA RRAGC RREB1 RRS1 RSAD1 RSBN1 RSL1D1 RTCB RTN2 RTRAF RUBCN RUSF1 RUVBL1 RWDD1 RWDD2B RXRG S100B S100PBP S1PR1 S1PR5 SAC3D1 SACM1L SAE1 SAMM50 SAMSN1 SAP18 SAR1A SAYSD1 SCAF8 SCAMP2 SCAMP3 SCAMP5 SCAP SCAPER SCARB1 SCARB2 SCD SCMH1 SCN2B SCN7A SCN8A SCNN1A SCNN1D SDC1 SDC4 SDF4 SDHA SDHB SDHC SEC14L5 SEC16A SEC24A SEC31B SEC61A1 SEC61A2 SELE SEMA3A SEMA4D SEMA4G SEMA6B SENP3 SERBP1 SERF2 SERINC3 SERPINA7 SERPINB13 SERPINB6 SERPINE2 SERTAD3 SET SETD3 SF3B3 SFRP1 SFXN1 SGCB SGCD SGCE SGPL1 SH2D3A SH3BGR SH3GL1 SH3GL3 SH3GLB1 SH3PXD2A SH3TC1 SHB SHCBP1 SHFL SHLD2 SHMT2 SIDT2 SIGIRR SIGLEC1 SIGLEC8 SIGLEC9 SIGMAR1 SIKE1 SIL1 SIPA1 SIRT7 SIT1 SIX2 SKIC3 SKP2 SLAMF8 SLBP SLC11A1 SLC15A3 SLC16A2 SLC16A4 SLC16A5 SLC1A5 SLC20A1 SLC24A3 SLC25A11 SLC25A15 SLC25A17 SLC25A20 SLC25A3 SLC25A44 SLC25A5 SLC25A6 SLC27A2 SLC2A4RG SLC2A5 SLC2A6 SLC30A9 SLC31A2 SLC35B1 SLC35F2 SLC38A1 SLC38A7 SLC4A2 SLC52A1 SLC6A13 SLC6A9 SLC75A1 SLC7A6 SLC7A8 SLC8A1 SLC8A2 SLC9A7 SLCO1A2 SLIRP SLITRK3 SLK SMAD2 SMAGP SMARCA2 SMARCC1 SMARCD2 SMARCD3 SMARCE1 SMC4 SMCHD1 SMG8 SMNDC1 SMO SMPD1 SMPD2 SMPX SMS SNAPC1 SNAPC3 SNAPC4 SND1 SNRNP25 SNRNP40 SNRPA SNRPA1 SNRPB SNRPC SNRPD1 SNRPF SNTB2 SNW1 SNX1 SNX19 SNX2 SNX24 SNX5 SNX6 SOAT1 SOCS2 SORD SOX17 SOX18 SOX3 SOX4 SP140 SP3 SPAG5 SPAG6 SPARCL1 SPATA20 SPATA7 SPC25 SPCS1 SPG21 SPHK2 SPI1 SPOCK3 SPOP SPOUT1 SPR SPRING1 SPRY4 SPSB3 SPTAN1 SPTBN5 SPTLC1 SPTLC2 SQSTM1 SRGAP3 SRM SRP54 SRP72 SRPK3 SRPX SRSF3 SRSF7 SS18L2 SSNA1 SSPN SSR1 SSR3 SSX7 ST18 ST3GAL4 STAC STARD5 STAT5A STAU2 STIP1 STK26 STMN1 STOM STOML2 STON1 STS STT3A STUB1 STUM STX12 STX3 STX4 SUB1 SUCLG2 SULT1B1 SUMO1 SUMO3 SUPT4H1 SUPT7L SUV39H1 SUZ12 SYDE1 SYNDIG1 SYNE1 SYNE2 SYNPO SYT1 SYT11 SZRD1 TACC2 TACC3 TACO1 TAF1 TAF1B TAF2 TAF6 TAF6L TAF9 TAGLN3 TAL1 TANC2 TAOK2 TARS2 TAS2R16 TATDN2 TAX1BP3 TBC1D17 TBC1D22A TBC1D2B TBC1D4 TBCE TBL2 TBP TBR1 TBX5 TCEA2 TCEAL2 TCERG1 TCIM TCN1 TDG TDRKH TECR TEF TEKT2 TENM3 TENT4A TENT5A TERT TES TESC TESK1 TEX10 TEX30 TFAM TFAP2A TFAP4 TFB2M TFF3 TFRC TGFB2 TGFBR1 TGFBR2 TGOLN2 THAP1 THAP11 THBS1 THNSL1 THOC6 THTPA THY1 TIMELESS TIMM10 TIMM13 TIMM17A TIMM23 TIMM44 TIMM8A TIPIN TJP1 TK2 TKT TLCD3A TLE1 TLE2 TLE3 TLE4 TLK2 TLN2 TLR2 TLR3 TM9SF2 TMBIM1 TMC6 TMCC1 TMCO1 TMCO6 TMED10 TMED2 TMEFF1 TMEM100 TMEM109 TMEM11 TMEM121 TMEM123 TMEM147 TMEM151B TMEM158 TMEM204 TMEM208 TMEM231 TMEM258 TMEM268 TMEM43 TMEM50A TMEM74B TMEM9B TMOD2 TMX1 TMX4 TNFAIP8 TNFRSF10B TNFRSF21 TNFRSF25 TNFRSF9 TNFSF14 TNIP1 TNIP2 TNKS TNNC1 TNNI3 TNNI3K TNPO3 TOLLIP TOMM20 TOMM34 TOP2A TOP2B TOP3A TOP3B TOR1A TP53AIP1 TP53BP2 TP63 TP73 TPD52L1 TPGS2 TPI1 TPM1 TPX2 TRA2B TRAF3IP3 TRAF4 TRAF5 TRAF6 TRAIP TRAK2 TRANK1 TRAPPC10 TRAPPC2 TRAPPC6A TRIB1 TRIM13 TRIM15 TRIM23 TRIM28 TRIM3 TRIM33 TRIM38 TRIM46 TRIM62 TRIP10 TRIP13 TRMT11 TRMT13 TRMT1L TRMT61A TRO TRPC6 TRPM1 TRPS1 TRPV2 TSC22D1 TSC22D3 TSEN34 TSKS TSKU TSPAN14 TSPAN2 TSPAN4 TSPAN6 TSPAN7 TSPAN8 TSPAN9 TSPO TSPYL4 TSSC4 TTBK2 TTPAL TUBA1A TUBA1B TUBA4A TUBB TUBB3 TUBB6 TUBGCP5 TULP3 TWF2 TXN TXNDC9 TXNL4A TXNRD1 TYMP TYMS TZMP1 U2SURP UAP1 UBA1 UBA2 UBAP1 UBB UBE2C UBE2D2 UBE2G1 UBE2M UBE2Q1 UBE4A UBL4A UBL5 UBN1 UCHL1 UEVLD UFSP2 UGCG UGGT2 ULK2 UNC13B UNC5B UNC5C UNC93B1 UNKL UQCR10 UQCRFS1 URM1 UROD UROS USF2 USO1 USP1 USP21 USP34 USP4 UTP11 UTP18 UTP6 UXS1 VAMP1 VAPB VASH1 VAT1 VCL VDAC1 VEGFA VEGFD VGF VILL VIPAS39 VKORC1 VPS16 VPS26A VPS33A VPS41 VPS4A VPS52 VTN VWA1 VWA5A WAPL WARS1 WASF2 WASHC4 WASHC5 WBP1L WDR1 WDR12 WDR18 WDR19 WDR37 WDR43 WDR46 WDR6 WDR74 WIPF1 WIPI2 WNT6 WRAP53 WTAP WWC1 WWC3 WWP2 XPC XPO1 XPO6 XPO7 XRCC5 XYLT1 XYLT2 YARS1 YBX1 YEATS4 YRDC YWHAE ZBP1 ZBTB1 ZBTB10 ZBTB7B ZC2HC1A ZC2HC1C ZC3H4 ZC3H7B ZC3HAV1 ZC4H2 ZDHHC11 ZDHHC18 ZDHHC24 ZDHHC6 ZDHHC7 ZER1 ZFAND6 ZFHX3 ZFR2 ZFYVE26 ZKSCAN1 ZKSCAN5 ZKSCAN8 ZMAT3 ZMIZ2 ZNF117 ZNF148 ZNF165 ZNF174 ZNF184 ZNF195 ZNF222 ZNF250 ZNF267 ZNF34 ZNF385D ZNF395 ZNF423 ZNF440 ZNF442 ZNF45 ZNF451 ZNF518A ZNF557 ZNF580 ZNF606 ZNF614 ZNF654 ZNF667 ZNF669 ZNF675 ZNF692 ZNF750 ZNF821 ZSCAN18 ZSWIM1
